Paper: PMC5723645
Gene lists read by software from the paper's tables and supplementary files (Rummagene). Names were converted to human gene symbols, whatever the organism studied; row order is not kept.

Column: fimmu-08-01722.nxml--Log2_ratio_LPS_vs_saline
Caption: After LPS challenge, a total of 432 [upregulated: 269, downregulated: **1**]  Genes upregulated by log2 ratio ≥ 3 (fold change ≥ 8) after LPS challengeSymbolSAA3MT1AFOLR1MT2SAA3.2ISG20S100A9S100A8GPNMBS100GS100A12ISG15ASIC1RSAD2CXCL11CLEC4E
Genes (13): ASIC1, CLEC4E, CXCL11, FOLR1, GPNMB, ISG15, ISG20, MT1A, RSAD2, S100A12, S100A8, S100A9, S100G

Column: data_sheet_1.xlsx-DEGs_PRNP-Symbol
Caption: Click here for additional data file
Genes (402): ACE, ACOD1, ACSF2, ACSL4, ACSL5, ACVRL1, ADAMTS13, ADGRA2, ADGRE1, ADGRL2, ADORA3, AHCY, ALAS1, ANGPTL6, ANXA2, ANXA4, AOC3, APCDD1, APLNR, APOL2, ARF4, ARPC5, ASIC1, ASIP, ASRGL1, ATAD1, ATG2A, ATN1, ATP13A3, ATP6V1G1, AVP, B2M, BATF3, BPIFA1, BPIFB1, BST2, BZW1, C1R, C1S, C7, CALCOCO1, CALR, CAMK1, CBX7, CCL15, CCL2, CCL3, CCL5, CCND1, CCR1, CD163, CD19, CD209, CD274, CD320, CD40, CD46, CD47, CD48, CD53, CD5L, CD63, CDC42BPG, CFB, CFD, CFL1, CHD3, CHI3L1, CLEC4E, CLEC4G, CLEC5A, CLIC1, CLU, CMPK2, CNKSR3, COL12A1, COL13A1, COL27A1, COLEC11, CORO2B, CR2, CREBBP, CSF1R, CSF3R, CSTB, CTSB, CTSC, CTSD, CTSZ, CXCL10, CXCL11, CXCL13, CXCL16, CXCL9, CYP1A1, CYP4B1, CYRIB, DCHS1, DDIT4, DESI1, DGCR2, DHX58, DLL4, DOCK6, DPYSL3, DRAM2, DUSP1, DUSP15, EBI3, EDNRB, EFEMP1, EGR2, EIF4A1, ELN, EMILIN2, EML3, EMP3, EPAS1, EPHB4, EPHX1, EPSTI1, ERRFI1, EVI2B, EVL, EVPL, F13A1, FADS1, FAM111B, FAM162B, FCER2, FERMT1, FGL2, FGR, FOLR1, FOS, FTH1, FTL, FXYD5, FXYD6, GABBR1, GAPDH, GBP1, GBP4, GBP5, GJA5, GM2A, GP2, GPIHBP1, GPX3, GSR, GSTM3, HACD3, HERC6, HID1, HIF3A, HK3, HMOX1, HPGD, HSP90AA1, HSP90B1, HSPA5, HSPD1, HSPE1, HSPG2, ICAM2, ID2, IDO1, IFI27, IFI35, IFI44L, IFI6, IFIH1, IFIT1, IFIT2, IFIT3, IFIT5, IFITM3, IFNAR2, IGF2, IGF2R, IGFBP6, IGSF6, IL18BP, IL1RN, IL4I1, ISG15, ISG20, ITGA2, ITGA8, JUP, KANK3, KLHDC8A, KMT2B, KPNA2, LAMA3, LAMP2, LAP3, LCP1, LDHA, LENG8, LGALS1, LGALS3, LILRA5, LIPA, LITAF, LRCH4, LRP4, LRP5, LRRC55, LTBP2, LTBP3, LTBP4, LTF, LYVE1, MAGED4, MANF, MARCKSL1, MAT2B, MEGF8, MFAP4, MGRN1, MINK1, MMP19, MMP7, MOV10, MRC2, MS4A8, MT1A, MTURN, MX1, MYOZ3, NCKAP5L, NFKB2, NMI, NOLC1, NOTCH4, NRP2, OAS1, OLR1, OSMR, PACS1, PARP14, PARP9, PCDH18, PCSK1, PDCD1LG2, PDIA3, PDIA4, PDK4, PDZD2, PER1, PFKFB2, PGGHG, PGK1, PIGR, PIP5K1C, PKHD1L1, PLAC8, PLCG1, PLEK, PLSCR2, PLTP, PML, POMP, PPA1, PPT1, PRDX1, PRELP, PRKCB, PRSS23, PRX, PSMA1, PSMA2, PSMA6, PSMB10, PSMB9, PSME1, PSME2, PTPRB, PTPRU, PTX3, PXDN, RGS4, RIGI, RIN3, RNF19B, RNF213, RNF44, ROBO4, RPS25, RSAD2, S100A11, S100A12, S100A2, S100A4, S100A8, S100A9, SAMD9, SAMHD1, SCARB2, SCGB3A2, SCUBE1, SDC3, SDCBP, SDS, SEC24D, SEC61B, SEC61G, SELP, SEMA3B, SEPTIN4, SERPINB1, SERPINB2, SERPINB9, SERPINH1, SHISA5, SIGLEC1, SIGLEC10, SIPA1L2, SIRPA, SLC25A6, SLC2A6, SLC35D2, SLC39A1, SLC39A8, SLC6A2, SLC6A9, SLIT3, SMAD6, SMARCA2, SMTN, SNAP23, SNRNP70, SNX10, SNX33, SOD2, SPOCK2, SPSB3, SRGN, SSR3, ST3GAL2, STARD8, STAT1, STAT3, SUB1, SYNM, TAP1, TAP2, TAPBP, TARS1, TBX4, TBXA2R, TF, TGM2, THBS1, TIE1, TIMD4, TIMP1, TLR8, TM4SF1, TMBIM4, TMEM25, TMEM94, TNF, TNFSF10, TNFSF9, TNIP1, TNIP3, TNS1, TOM1L2, TPM4, TRANK1, TRPM2, TSC22D3, TUBA1B, TUBA1C, TUBB6, TUT4, TXN, TXNRD1, UACA, UBA7, UBB, UBD, UBE2L6, ULK2, VCAM1, VCAN, VNN2, VWA5A, VWF, WARS1, WDFY3, WSCD1, WSCD2, XAF1, XRN2, YPEL3, YWHAG, ZBP1, ZBTB16, ZNFX1

Column: data_sheet_1.xlsx-DEGs_PRNPTer_Ter-Symbol
Caption: Click here for additional data file
Genes (565): A2M, ABCC3, ABCC8, ACE, ACOD1, ACSF2, ACSL4, ACSL5, ACTG2, ACVRL1, ADAM15, ADAMTS4, ADCY4, ADGRA2, ADGRE1, ADGRE5, ADM, AEBP1, AFF1, AFF3, AGER, AK2, ALAS1, ALDH1A1, ALOX5AP, ALS2CL, AMDHD2, ANGPTL6, ANKS1A, ANOS1, ANXA2, ANXA4, AOC3, AOX1, APCDD1, APLNR, APOL2, APOL3, AQP1, ARGLU1, ARMCX4, ASGR2, ASIC1, ASRGL1, ATOX1, ATP5F1A, ATP5F1E, ATP5MC3, ATP5ME, ATP5PB, ATP6V0D1, ATP6V1B2, AVP, B2M, BCAM, BCL6B, BST2, BTG2, C1QB, C1QC, C1R, C1S, C3, C3AR1, C4A, C7, CADM1, CADM3, CALR, CALU, CAMK1D, CAPG, CASZ1, CBX7, CCDC80, CCL15, CCL2, CCL21, CCL3, CCL4, CCL5, CCN1, CCNI, CCR1, CCT3, CD101, CD163, CD1D, CD207, CD209, CD320, CD40, CD48, CD53, CD5L, CD63, CD82, CDC42BPG, CEACAM1, CES1, CFB, CFD, CFL1, CGN, CHCHD2, CHI3L1, CKAP4, CLDN18, CLEC4E, CLEC4G, CLEC5A, CLIC1, CLIC5, CLU, CMPK2, CNDP2, CNN1, COL12A1, COL13A1, COL14A1, COL1A1, COL1A2, COL27A1, COL3A1, COL4A1, COL4A2, COL4A3, COL4A4, COL5A1, COL5A2, COL6A1, COL6A2, COL6A5, COLEC11, COTL1, COX6A1, COX7C, CPXM1, CR2, CREBBP, CRYAB, CSF1R, CSF3R, CSTB, CTSA, CTSB, CTSC, CTSD, CTSF, CTSH, CTSL, CTSS, CTSZ, CXCL10, CXCL11, CXCL12, CXCL16, CYB5A, CYP1A1, CYP4B1, CYP4F3, DAAM2, DAB2, DBI, DDOST, DDX39A, DES, DESI1, DHDH, DHX58, DLL4, DNAJB1, DOC2B, DOCK6, DPP3, DPP4, DRAM1, DUSP1, DUSP2, EDNRB, EFEMP1, EFEMP2, EFNB2, EGR1, EGR2, EGR3, EIF4A1, EIF4EBP2, EIF5A, ELOVL1, EMILIN1, EMILIN2, EMP2, EMP3, ENO1, EPAS1, EPHX1, EPSTI1, ERBB3, ERRFI1, EVL, FADS1, FAM13A, FAM162B, FBN1, FCER1G, FERMT1, FGL2, FGR, FKBP10, FKBP5, FMNL2, FMO2, FOLR1, FOS, FOSB, FOXO3, FRMD4B, FRY, FTH1, FTL, FXYD5, FXYD6, FYCO1, GABBR1, GADD45B, GAPDH, GAS7, GBP1, GBP5, GIGYF1, GJA5, GLB1, GM2A, GPNMB, GPX1, GPX3, GRN, GSR, GSTA2, GSTM3, GUSB, GYG1, HACD3, HERC6, HK3, HMCN1, HMGA1, HMOX1, HPGD, HSD17B13, HSP90AA1, HSP90AB1, HSP90B1, HSPA5, HSPD1, HSPE1, HSPG2, HTRA1, HYOU1, ICAM2, ID2, IER2, IER3, IFI27, IFI30, IFI44L, IFI6, IFIH1, IFIT1, IFIT2, IFIT3, IFITM3, IGFBP2, IGFBP6, IGSF6, IL10, IL15RA, IL18BP, IL1B, IL1RN, IL27RA, IL4I1, INSIG1, ISG15, ISG20, ITGB4, ITPKB, ITPRID2, JADE1, JCAD, JUN, JUNB, KANK3, KCTD12, KIF1C, KLF9, KLHL24, KPNA2, LAMA3, LAP3, LCP1, LDHA, LDHB, LGALS1, LGALS3, LGALS9, LGMN, LIFR, LILRA5, LIMCH1, LIPA, LMNA, LRATD2, LRP4, LRRC55, LRRC59, LTBP4, LYVE1, MAFB, MANF, MAOB, MARCHF6, MARCKSL1, MARCO, MDH2, MFAP4, MMP1, MMP14, MMP19, MMP2, MMP7, MOV10, MPP1, MPP3, MS4A8, MT1A, MTR, MTURN, MX1, MYADM, MYOZ3, MYRF, MYZAP, NBL1, NCF1, NCF2, NDST1, NFATC2IP, NFKB2, NFKBIA, NFKBIZ, NID2, NME2, NMI, NR1D2, NR2F2, NR4A1, NR4A2, NRIP2, NRP2, NTN4, OAS1, OCLN, OLFML2A, OLFML3, OLR1, OSMR, P4HB, PAMR1, PARP14, PARP9, PCDH18, PCOLCE, PCSK1, PDIA3, PDIA4, PDIA6, PDK4, PDZD2, PEPD, PER1, PFKFB2, PFN1, PGD, PGK1, PIGR, PKHD1L1, PLAC8, PLAT, PLBD2, PLCB2, PLCD1, PLD3, PLEKHA4, PLEKHO1, PLSCR2, PML, PNP, POSTN, PPA1, PPL, PPP1R15A, PRDX1, PRDX6, PRELP, PREX2, PRKCE, PRRX1, PRSS23, PRX, PSMA1, PSMA2, PSMA5, PSMA6, PSMB10, PSMB2, PSMB8, PSMB9, PSME1, PSME2, PTGR1, PTGS1, PTGS2, PTPN21, PTPRB, PTPRF, PTPRU, PTX3, PZP, RCN1, RGS12, RGS2, RGS5, RHOC, RIGI, RNF19B, RNF213, ROBO4, RPS2, RPS26, RPSA, RSAD2, RXRA, S100A11, S100A12, S100A14, S100A4, S100A8, S100A9, S100G, SAMD5, SCARB2, SDC3, SDCBP, SDS, SEC14L3, SEC24D, SEC61B, SEC61G, SELP, SEMA3B, SERINC5, SERPINB1, SERPINB9, SERPING1, SERPINH1, SIGLEC1, SIPA1L2, SIRPA, SLC15A3, SLC16A2, SLC22A5, SLC25A5, SLC2A6, SLC35D2, SLC39A1, SLC39A8, SLC41A1, SLC44A2, SLC46A2, SLC5A1, SLC6A2, SLC6A9, SMAD7, SMARCA2, SNTB1, SNX10, SNX33, SOD2, SP140, SPARC, SPOCK2, SPTBN1, SRGN, SSR4, STARD13, STARD8, STAT1, STMN2, SYNM, SYNPO, TACC1, TAP1, TAP2, TAPBP, TEAD1, TEK, TFF3, TGM2, THBS1, TIE1, TIMD4, TIMP1, TJP1, TLR8, TM4SF1, TM4SF18, TMC6, TMEM100, TMEM176B, TMEM25, TNF, TNFAIP6, TNFRSF21, TNFSF9, TNS1, TOM1L2, TPM2, TPM4, TRANK1, TRPM2, TSC22D1, TSC22D3, TUBA1B, TUBA1C, TUBB, TUBB6, TXN, TXNDC5, TYROBP, UACA, UBA7, UBD, UBE2L6, ULK2, USP18, UTRN, VCAM1, VCAN, VEGFA, VIM, VWF, WARS1, WSCD1, WSCD2, WWC2, XAF1, XRN2, ZBP1, ZBTB16, ZBTB4, ZFP36, ZHX3, ZNF385C
